Paper: PMC11906432
Source: Rummagene, which extracts columns of genes from supplementary tables. Genes are given as human symbols even where the study used another organism, and not in the table's order.

Column: Table2.xlsx-Table_S2-Unnamed_7
Genes (221): CAMKMT SEPTIN7 FOXO1 FTH1 SELENOF EPB41 HERC1 RPL31 REX1BD ARHGEF18 S100A9 BABAM2 ACTB KLF12 NCOA1 PLCL1 TXK MAP3K5 SH3BGRL3 ATP5F1A ELOB MCUB RTRAF DPYD RPL27A IQGAP2 CD247 ARHGAP15 SRPK2 SELENOK JUN CDC42SE2 ATXN1 ATP5MC3 BIRC6 ATP5PB ALDOA ZBTB20 ATP5F1E ATP5MG ATP5PO ZFP36L2 ERC1 ARB2A PITPNC1 CHST11 PTPRCAP TNFAIP3 RPL36A BCL2 DUSP2 PICALM TMEM131L IMMP2L SERINC5 NR4A2 MED13L THEMIS RORA RPL13A FOSB ATP5MF UBC NFATC3 CEMIP2 LRBA ATP5F1D GPX1 PRKCA ZFP36 RAP1GAP2 KLF6 MBD5 P2RY8 MT1X FOXN3 MAML2 TC2N NFKBIA RAPGEF6 ATP5MJ SSH2 TSC22D3 DUSP1 PPP1R15A SLC35F1 SMYD3 PCBP2 BCL11B TUBA1A PACS1 RAD51B FOS H3-3B R3HDM2 CBLB TCF12 RPS17 PCNX1 SEPTIN1 NSD3 DOCK8 AOAH UTRN ATP5PF FBXL17 BTG1 ATP5MC2 PCED1B ANK3 SEM1 MYO1F PHACTR2 TRIR TLE5 ATP5F1C FYN YPEL5 ARL15 NCOR2 TAGLN2 CDKAL1 COTL1 DNAJB1 ATP5IF1 GPATCH8 RACK1 PAN3 CARD11 AKT3 CITED2 ITM2B DOCK10 CD74 FYB1 FKBP5 TNRC6B SIK3 OGA TNIK RABGAP1L ARHGEF3 NOP53 COPS9 SEPTIN6 RUNX1 SELENOH RPL7 C12orf57 ZYX IER2 PFN1 WWOX ASH1L ZNF609 STAG1 HSPB1 PRKCQ DENND4A VIM RPS20 ARHGAP45 FAF1 BCAS3 IFITM1 PLAAT4 LRRC8C SYNE2 TOMM6 RPS10 FOXP1 PAXX PRKCB ARHGAP26 ATP5F1B PIP4K2A TUT4 INPP4B ZFAND3 SLC2A3 COP1 JUNB RPL23 PPIA ATP5ME PATJ SELENOW CASK EXOC4 PRKCH TSHZ2 PPP1R16B ATP5MK CD69 SYTL3 ARID1B RBIS EMD BPTF NSMCE2 BACH2 PDE7A CD3E RIPOR2 GADD45B ANKRD44 BTBD9 PDE3B ELMO1 STAT4 RPL21 CNN2 SEPTIN9 BRAF BTG2 VPS13B RPL41 ATP5PD SKAP1 MICOS10 PIK3R5

Column: Table3.xlsx-Table_S1-Table_S3_Cell_exhaustion_response_genes_and_cexhaustion_markers_related_to_Figure_3
Genes (85): GIMAP6 LRRK1 ZBP1 ARL6IP1 CD3E EIF4A2 RGS1 IL21R CD82 ABI3 HLA-A ARMC7 FOXN3 PSME1 CST7 ENTREP3 PTPN18 ARHGAP9 FYN CCL4 IFIT3 ISG15 CD3G EFHD2 SH2D2A PDCD1 CD160 PRKCH ITPKB PLAAT3 SIPA1 NR4A2 TAPBPL PSMB10 TNFRSF1B GZMK RGS2 KIAA1671 GZMA TAP2 MXD4 PTGER4 CD27 CBX4 GRAMD1A CD164 GZMB TAPBP CXCR6 UCP2 BCL2A1 HCST PFDN5 GIMAP1 CD8A ID2 STK17B AKNA FASLG GIMAP7 GNG2 TOX RGS3 DTX1 CD7 RUNX3 PTPN22 ADAM19 DUSP2 PSMB8 SHISA5 ITK GLRX HSPA5 VMP1 PRDX5 PLAC8 LAX1 CCL5 SLC3A2 MBNL1 STAT1 RTP4 CCL3 DAPK2

Column: Table3.xlsx-Table_S1-Unnamed_1
Genes (5): LAG3 BTLA CD80 CTLA4 TIGIT

Column: Table3.xlsx-Table_S1-Unnamed_2
Genes (7): BTLA PDCD1 CD200 LAG3 KLRG1 HAVCR2 TIGIT
